Gene lists read by software from the paper's tables and supplementary files (Rummagene). Names were converted to human gene symbols, whatever the organism studied; row order is not kept.

Genes (1260): AACS, AADAT, ABAT, ABCA2, ABCA5, ABCB11, ABCB4, ABCB5, ABCB8, ABCC1, ABCC10, ABCC2, ABCC4, ABCC5, ABCC6, ABCC8, ABCD1, ABCD2, ABCD3, ABCE1, ABCF1, ABCF2, ABHD5, ABT1, ACAA1, ACACA, ACACB, ACAD10, ACADSB, ACAP2, ACLY, ACO1, ACO2, ACOX1, ACOX2, ACSL1, ACSL5, ACTB, ACTBL2, ACTC1, ACTG1, ACTG2, ACTN3, ACTR1A, ACTR2, ACTRT2, ACY1, ADAT2, ADAT3, ADGB, ADH6, ADI1, ADK, ADRM1, ADSL, ADSS1, ADSS2, AEN, AFG1L, AFG2A, AFG3L2, AGBL2, AGL, AGMO, AGO3, AGTPBP1, AHCY, AIRE, AK1, AKT1, AKT3, ALDH1A1, ALDH3B1, ALDH4A1, ALDH6A1, ALDH7A1, ALG1, ALG3, ALG5, ALG8, ALG9, AMD1, AMIGO2, AMPD2, AMT, AOX1, AP1G1, AP2A2, AP2M1, AP3B2, AP3D1, AP3S1, APEX2, AQR, ARF1, ARF4, ARFGEF1, ARG1, ARG2, ARHGAP39, ARIH1, ARL1, ARL8A, ARPC1A, ARPC4, ARRB1, ASAH2, ASCC3, ASF1A, ASF1B, ASL, ASPG, ATAD2, ATG7, ATP10B, ATP11A, ATP13A4, ATP1A1, ATP1A4, ATP2A1, ATP2A2, ATP2B1, ATP2B2, ATP2B3, ATP2B4, ATP2C1, ATP2C2, ATP5F1A, ATP5F1B, ATP5PO, ATP6V0A1, ATP6V0A4, ATP6V0B, ATP6V0C, ATP6V0D2, ATP6V1A, ATP6V1B1, ATP6V1B2, ATP6V1D, ATP7B, ATP8A1, ATP8A2, ATP8B2, ATP8B3, ATP8B4, AURKB, BCAT1, BCKDHB, BCKDK, BCO2, BCS1L, BECN1, BLMH, BMS1, BOP1, BRDT, BRIX1, BRSK1, BTAF1, BTK, BUB3, BUD31, BYSL, C1orf35, C2CD5, CAB39L, CACTIN, CAD, CALM3, CALR, CAND1, CANX, CAP2, CAPN1, CAPN15, CAPN7, CAPN8, CAPN9, CARNMT1, CARS1, CARS2, CBS, CBX1, CCNB2, CCT2, CCT3, CCT4, CCT5, CCT6A, CCT7, CCT8, CD1A, CD248, CD5, CDC20, CDC23, CDC34, CDC40, CDC45, CDC50B, CDC5L, CDC6, CDH1, CDH17, CDK1, CDK18, CDK2, CDK3, CDK5, CDK9, CDS1, CENPA, CEP164, CETN1, CFAP100, CFAP206, CFAP44, CFAP57, CFAP91, CFL2, CGA, CHAF1A, CHD6, CHD7, CHDH, CHEK2, CHMP1A, CHMP2A, CHTF18, CIAO1, CIAO2A, CIB3, CKS2, CLCN2, CLCN4, CLEC14A, CLEC5A, CLIP3, CLIP4, CLPB, CLPTM1L, CLTC, CLTCL1, CNDP2, CNOT1, CNOT3, CNOT4, CNOT8, CNOT9, COPA, COPB1, COPB2, COPG1, COPG2, COPZ1, CORO1C, CORO2A, COX10, COX15, COX6B1, CPA1, CPA2, CPNE3, CPNE9, CPO, CPS1, CPSF4, CPT2, CRK, CRNKL1, CS, CSNK1E, CSNK2A1, CSNK2B, CTPS1, CTSD, CTSE, CTU1, CUL3, CUL4A, CYB5A, CYB5B, CYBB, CYC1, CYCS, CYP19A1, CYP21A2, CYTH1, CYTH4, D2HGDH, DARS1, DBT, DCAF13, DCLRE1A, DCP2, DCTN1, DDI1, DDX10, DDX17, DDX18, DDX19B, DDX21, DDX23, DDX25, DDX27, DDX39A, DDX3X, DDX41, DDX46, DDX47, DDX49, DDX5, DDX52, DDX54, DDX55, DDX56, DDX60, DEGS1, DENND2B, DHCR7, DHPS, DHX15, DHX16, DHX30, DHX36, DHX37, DHX8, DKC1, DLAT, DLD, DLST, DLX2, DNAH1, DNAH10, DNAH11, DNAH12, DNAH17, DNAH2, DNAH3, DNAH5, DNAH6, DNAH7, DNAH8, DNAI1, DNAI2, DNAI4, DNAJA2, DNAJA4, DNAJB2, DNAJB5, DNAJB7, DNAJB8, DNAJC19, DNAJC5B, DNAJC9, DNAL4, DNLZ, DNM1, DNM2, DNPEP, DNTTIP2, DOCK4, DPH1, DPH2, DPH3, DPH5, DPH6, DPP3, DPP6, DRC1, DRC4, DRG2, DTD1, DTYMK, DUSP12, DYNC1H1, DYNC1I1, DYNC2H1, DYRK2, DYRK4, ECH1, ECHS1, EDF1, EEF1A1, EEF1B2, EEF1G, EEF2, EFHC1, EFHC2, EFNB1, EFTUD2, EHD3, EIF1AX, EIF1B, EIF2A, EIF2B2, EIF2S1, EIF2S2, EIF2S3, EIF3A, EIF3B, EIF3C, EIF3G, EIF3H, EIF3I, EIF3L, EIF4A2, EIF4E2, EIF4H, EIF5A, EIF5A2, EIF5B, EIF6, ELAC2, EMC1, EMG1, ENG, ENO1, EPRS1, ERCC3, ERCC6, ERN1, ESF1, ETF1, ETFB, ETFDH, EXOSC1, EXOSC10, EXOSC9, FA2H, FAM32A, FANCD2, FARSA, FARSB, FAS, FASTKD4, FAT1, FBL, FCF1, FDPS, FDX2, FEN1, FGF6, FH, FIGNL1, FKBP10, FKBP2, FKBP7, FMN1, FOXK2, FPR1, FPR2, FPR3, G6PD, GAA, GAD2, GANAB, GANC, GAPDH, GAR1, GART, GBP2, GCDH, GCK, GCLC, GCN1, GDE1, GDI1, GET3, GFPT2, GFUS, GLDC, GLRX2, GLRX3, GLRX5, GLUD1, GLUL, GMDS, GMPS, GNB1, GNB4, GNL2, GNL3, GNL3L, GNPDA1, GNPNAT1, GOT1, GOT2, GPATCH1, GPD1, GPD2, GPN1, GPN3, GPT, GPT2, GRWD1, GSK3B, GSPT1, GSR, GSX1, GTPBP4, GUK1, H3-5, H4C6, H6PD, HAAO, HACE1, HAS1, HBQ1, HCCS, HECW2, HELLS, HGD, HHATL, HIPK3, HIRA, HK3, HLTF, HM13, HMGB1, HMGB2, HMGB3, HMGCL, HMGCR, HNRNPA1, HNRNPA1L2, HPD, HSD17B4, HSP90AA1, HSP90AB1, HSP90B1, HSPA1A, HSPA1L, HSPA4, HSPA4L, HSPA5, HSPA8, HSPA9, HSPD1, HSPE1, HSPH1, HUWE1, HYDIN, HYOU1, IARS1, IDE, IDH1, IDH2, IDI1, IFT122, IFT172, IFT52, IFT56, IFT88, IMPDH2, INO80, INPP5E, INTS11, IST1, ISYNA1, ITGB1BP2, ITPR1, JAG2, KCNB1, KCND1, KCND2, KCNH2, KCNH6, KDELR1, KDELR2, KDM1A, KDM2A, KDM4E, KIF11, KIF13B, KIF16B, KIF17, KIF18A, KIF27, KIF3A, KIF5B, KIF9, KIFC1, KIFC2, KLHL27, KMO, KPNA6, KPNB1, KRAS, KRI1, KRR1, L2HGDH, LACTB2, LAP3, LARP1B, LARS1, LETM1, LIAS, LIG1, LONP2, LRRC47, LSG1, LSM2, LTA4H, LYPLA1, MACROD1, MACROD2, MACROH2A1, MAK16, MAN1B1, MAPDA, MAPK7, MAS1, MAT1A, MAT2A, MAT2B, MBD5, MCCC1, MCCC2, MCM2, MCM3, MCM4, MCM5, MCM6, MCM7, MDH1, MDH2, ME2, ME3, METAP1, METAP1D, METTL1, METTL3, METTL6, MLH1, MLST8, MMEL1, MMUT, MND1, MNS1, MOGS, MOV10L1, MPC2, MPEG1, MPHOSPH10, MPI, MRE11, MRI1, MRPL10, MRPL23, MRPL47, MRTO4, MSH2, MSH3, MSH6, MSMO1, MTG2, MTHFD1, MTHFR, MTHFS, MTM1, MTOR, MTR, MTREX, MYEF2, MYH11, MYO1D, MYO6, NAA15, NAA30, NADSYN1, NAMPT, NANOG, NAPB, NAPSA, NAT10, NAT14, NAXE, NCAPD2, NCBP2, NDE1, NDOR1, NDST1, NDUFA12, NDUFAF5, NDUFB7, NDUFS1, NDUFS2, NDUFS3, NEMF, NEO1, NFS1, NGLY1, NIFK, NIP7, NIPA1, NMD3, NME1, NME2, NME3, NMT1, NNT, NOP2, NOP56, NOP58, NPEPPS, NQO1, NR1I3, NR1I4, NR4A2, NSA2, NSF, NSUN2, NSUN5, NUBP1, NUDC, NUTF2, ODAD2, ODAD3, ODAD4, ODC1, OGDH, OGDHL, OGFOD1, OGG1, OLA1, ORC1, ORC4, OSBPL1A, OTUB1, OXCT1, P4HB, PABPC1, PABPC1L, PABPC3, PABPC4, PABPC4L, PADI1, PAFAH1B1, PAH, PAICS, PAK1IP1, PAK3, PAK6, PAN3, PAPOLG, PAPSS2, PBRM1, PC, PCCA, PCCB, PCK1, PCMT1, PCNA, PCSK9, PDCD11, PDCL2, PDE5A, PDE6A, PDHA1, PDHB, PDIA3, PDIA4, PDK2, PDPK1, PDSS1, PEPD, PES1, PEX1, PFDN2, PFKFB2, PFKP, PGC, PGD, PGK1, PGM2, PGM3, PHB1, PHB2, PHF2, PI4KB, PIF1, PIGK, PIK3C3, PIM1, PIN1, PIN4, PISD, PITHD1, PKLR, PKM, PLAA, PLB1, PLK1, PLRG1, PM20D2, PMM1, PNKP, PNMA8B, PNO1, POLA1, POLD1, POLE, POLR1A, POLR1B, POLR1C, POLR2A, POLR2B, POLR2C, POLR2E, POLR2F, POLR2G, POLR2J, POLR3B, POLRMT, POT1, PPA2, PPIB, PPIC, PPIF, PPIG, PPIL1, PPIL6, PPIP5K2, PPM1A, PPP2CA, PPP2CB, PPP2R1A, PPP2R1B, PPP2R2C, PPP2R5B, PPP3CA, PPP3R1, PPP4R3A, PPP5C, PPP6C, PPT1, PRB1, PRDX3, PRKAR1A, PRKAR2B, PRKDC, PRKG1, PRKX, PRMT8, PRPF19, PRPF31, PRPF38B, PRPF4, PRPF6, PRPF8, PRPS2, PRRC2A, PSD2, PSMA1, PSMA3, PSMA4, PSMA5, PSMA6, PSMB1, PSMB11, PSMB2, PSMB3, PSMB4, PSMB6, PSMB7, PSMC1, PSMC2, PSMC4, PSMC5, PSMC6, PSMD1, PSMD11, PSMD12, PSMD14, PSMD2, PSMD3, PSMD4, PSMD6, PSMD7, PTCH2, PTDSS2, PTPN13, PUM2, PUS1, PWP2, PYCARD, PYDC1, RAB10, RAB11A, RAB1A, RAB29, RAB42, RAB7A, RABL6, RAC1, RAC2, RACK1, RAD23A, RAD23B, RALGAPA2, RAN, RANBP1, RANBP2, RBBP4, RBM17, RBM26, RBM28, RBM39, RBMX2, RCC1, RDH5, RECQL, REEP5, REV3L, REXO4, REXO5, RFC2, RFC3, RFC4, RFC5, RHOA, RIOK1, RIT1, RNF111, RNF113A, RNF13, RNF181, RNF185, RNF216, RNPEPL1, RO60, RPA1, RPE, RPF1, RPF2, RPL10, RPL10A, RPL10L, RPL11, RPL12, RPL13, RPL13A, RPL14, RPL15, RPL17, RPL18, RPL19, RPL22, RPL23, RPL23A, RPL24, RPL26, RPL27, RPL28, RPL29, RPL3, RPL30, RPL31, RPL32, RPL34, RPL35, RPL35A, RPL36, RPL36A, RPL37, RPL37A, RPL4, RPL5, RPL6, RPL7, RPL7A, RPL8, RPL9, RPLP0, RPLP1, RPLP2, RPN1, RPN2, RPS10, RPS11, RPS12, RPS13, RPS14, RPS15, RPS16, RPS17, RPS18, RPS19, RPS2, RPS20, RPS21, RPS23, RPS24, RPS25, RPS26, RPS27A, RPS3, RPS3A, RPS4X, RPS5, RPS6, RPS7, RPS8, RPSA, RPUSD2, RRAGB, RRAS2, RRM1, RRN3, RRP9, RRS1, RSAD2, RSL24D1, RTCA, RUFY1, RUVBL1, RUVBL2, RYR2, SART1, SASS6, SCAF11, SCARF2, SCD, SCFD1, SCO1, SCP2, SCP2D1, SCYL1, SDAD1, SDF2, SDHA, SDHB, SEC13, SEC23A, SEC24B, SEC61A1, SEPTIN9, SETD1B, SF1, SF3B3, SGK2, SGTB, SH3PXD2B, SIRT2, SIRT7, SIT1, SKIC2, SLBP, SLC12A1, SLC12A9, SLC17A5, SLC1A2, SLC25A12, SLC25A15, SLC25A21, SLC25A26, SLC25A3, SLC25A31, SLC25A40, SLC27A1, SLC27A6, SLC29A3, SLC30A1, SLC35A2, SLC35C1, SLC35F6, SLC66A1, SLC8B1, SLU7, SMARCA1, SMARCA4, SMARCA5, SMC1A, SMC2, SMC3, SMC4, SMC5, SMPD2, SNRNP200, SNRNP27, SNRPA, SNRPA1, SNRPD1, SNRPD3, SNU13, SNW1, SOD1, SOD2, SOS2, SOX9, SPAG1, SPP1, SPTBN2, SPTLC2, SQSTM1, SRF, SRM, SRP9, SRPK2, SRPRA, SRR, SRRM1, SSRP1, SSU72, STIP1, STK24, STK3, STK38, STK38L, STOML2, SUB1, SUCLA2, SUCLG1, SUMO1, SUOX, SUPT16H, SYTL2, TAF15, TAF3, TAF6, TAL1, TALDO1, TAMM41, TARS1, TARS2, TARS3, TAT, TBCB, TBL3, TCIRG1, TCP1, TGDS, THRB, TIMM17A, TIMM23, TIMM50, TMBIM4, TMEM165, TMX1, TNPO1, TOM1, TOP1, TOP2A, TOP2B, TOP3A, TOP3B, TP53RK, TPI1, TPP1, TPP2, TPSAB1, TPSG1, TPT1, TRAF3IP2, TRANK1, TRAP1, TRIM21, TRIM24, TRMT1, TRMT5, TRNT1, TRPC5, TSC2, TSPAN4, TSR1, TSR3, TTC31, TTC4, TTLL9, TUBB, TUBB1, TUBB2B, TUBB4B, TXN, TXNDC11, TXNDC8, TYMS, U2AF2, U2SURP, UAP1, UAP1L1, UBA1, UBA2, UBA52, UBA6, UBA7, UBB, UBC, UBE2C, UBE2D2, UBE2I, UBE2M, UBE2V2, UBE3A, UBXN7, UGGT1, ULK1, UNCX, UPF1, UPF2, UPRT, UQCC1, UQCRB, UQCRFS1, USP15, USP31, USP34, USP4, USP46, USP5, USP7, UTP15, UTP18, UTP4, UTP6, VAMP7, VARS1, VBP1, VCP, VCX, VPS11, VPS13A, VPS18, VPS41, VPS45, VPS4A, VPS4B, VTA1, VWA8, WDFY2, WDR12, WDR26, WDR3, WDR33, WDR36, WDR44, WDR45B, WDR46, WDR70, WIPI1, WIPI2, XAB2, XDH, XPNPEP1, XPNPEP2, XPO1, XRN1, XRN2, YKT6, YME1L1, YTHDC2, YWHAE, YWHAQ, ZC3H3, ZDHHC12, ZDHHC16, ZDHHC4, ZFP36L1, ZMPSTE24
Column: 40168_2025_2162_MOESM3_ESM.xlsx-polyA_fungal_transcripts-eggNOG_Acronym

Genes (1075): AASS, ABAT, ABCB1, ABCB11, ABCB4, ABCB7, ABCC1, ABCC12, ABCC2, ABCC4, ABCC5, ABCC6, ABCC8, ABCD2, ABCD3, ABCE1, ABCF1, ABCF2, ACAA1, ACACA, ACACB, ACADSB, ACAT1, ACLY, ACO2, ACOX1, ACOX2, ACOX3, ACSL1, ACSL6, ACSS1, ACTB, ACTBL2, ACTR2, ACTR3, ADCK5, ADK, ADSL, ADSS1, ADSS2, AFG1L, AFG3L2, AGBL2, AGL, AGTPBP1, AHCY, AIFM1, AIMP1, AK1, AK7, AKR1A1, AKR7A2, AKT1, ALDH1A1, ALDH1A2, ALDH2, ALDH4A1, ALDH6A1, ALDH7A1, ALG1, ALG10, ALG11, ALG2, ALG3, ALG6, AMD1, AMIGO2, AMPD2, AMPD3, AMT, AMZ2, ANAPC1, AOX1, AP1M1, AP2A2, AP2M1, AP3B1, AQR, ARF1, ARFGEF2, ARG1, ARG2, ARIH2, ARL1, ARPC1A, ARPC4, ARRB1, ASCC3, ASPG, ATAD1, ATAD2, ATG3, ATG7, ATIC, ATOX1, ATP10D, ATP11A, ATP13A1, ATP13A3, ATP1A1, ATP23, ATP2B1, ATP2B4, ATP2C1, ATP2C2, ATP4A, ATP5F1A, ATP5F1B, ATP5F1D, ATP5PF, ATP5PO, ATP6V0C, ATP6V0D1, ATP6V0D2, ATP6V1A, ATP6V1B1, ATP6V1B2, ATP6V1D, ATP6V1F, ATP6V1H, ATP8A1, ATP8A2, ATP8B2, ATP8B4, ATP9A, ATP9B, ATR, AURKA, BCAT1, BCKDHA, BCS1L, BLMH, BMS1, BOP1, BRDT, BRIX1, BRSK1, BTAF1, BTF3, BTF3L4, BUB3, BUD23, BUD31, C11orf65, CAB39L, CACTIN, CAD, CALML3, CALR, CAMK1, CAMKMT, CAP1, CAP2, CAPN15, CAPN8, CARM1, CARNMT1, CARS1, CBR1, CBS, CCDC25, CCDC39, CCR4, CCT2, CCT3, CCT4, CCT5, CCT6A, CCT6B, CCT7, CCT8, CD1A, CD248, CD5, CDC27, CDC40, CDC45, CDC50B, CDC6, CDH1, CDH17, CDK18, CDK2, CDK20, CDK3, CDK5, CDS1, CEP131, CEPT1, CETN3, CFAP44, CFAP52, CFL2, CGA, CHD5, CHKB, CHL1, CHM, CHMP2A, CHMP5, CHTF18, CIB3, CLCN3, CLIP1, CLP1, CLPB, CLTC, CLTCL1, CNDP2, CNOT1, CNOT3, CNOT4, COPA, COPB2, COPG1, COPS4, COPS5, COQ4, CORO1C, CORO2A, COX10, COX19, CPA2, CPNE2, CPNE3, CPOX, CPS1, CPSF3, CRNKL1, CS, CSE1L, CSH1, CSNK1A1, CSTF2, CTDSPL, CTDSPL2, CTPS1, CTPS2, CTSE, CTU1, CUL1, CYB5A, CYC1, CYCS, CYP19A1, CYP2D6, CYTH4, DARS1, DAZAP1, DBT, DCP2, DCTN1, DCUN1D2, DDX10, DDX17, DDX18, DDX19B, DDX21, DDX39A, DDX39B, DDX3X, DDX4, DDX43, DDX46, DDX47, DDX49, DDX5, DDX54, DDX55, DDX56, DDX60, DEGS1, DEGS2, DHDH, DHFR, DHPS, DHTKD1, DHX15, DHX16, DHX30, DHX37, DHX38, DHX8, DKC1, DLD, DLST, DMAP1, DNA2, DNAH1, DNAH10, DNAH12, DNAH14, DNAH17, DNAH2, DNAH3, DNAH5, DNAH6, DNAH7, DNAH8, DNAH9, DNAI2, DNAJA1, DNAJA4, DNAJB1, DNAJB5, DNAJB6, DNAL4, DNM1, DNM1L, DNM2, DOCK4, DPAGT1, DPH1, DPH2, DPH5, DPM1, DPP3, DPP6, DR1, DRC4, DRC7, DRG1, DRG2, DTD1, DTYMK, DUS1L, DUSP12, DVL1, DYNC1H1, DYNC2H1, DYNLL1, DYRK4, ECE2, ECH1, ECHS1, EEF1A1, EEF1A2, EEF1B2, EEF1D, EEF2, EFHC1, EFNB1, EFTUD2, EIF1, EIF1AX, EIF1B, EIF2S1, EIF2S3, EIF3A, EIF3B, EIF3C, EIF3I, EIF3L, EIF4A1, EIF4A2, EIF4A3, EIF4H, EIF5, EIF5A, EIF5B, EIF6, ELP3, EMG1, ENDOV, ENO1, ENO2, EPHB3, EPRS1, ETF1, ETFB, EXOSC10, EXOSC2, EXOSC3, EXOSC8, EXOSC9, FA2H, FAM50A, FANCD2, FARS2, FARSB, FAS, FASTKD4, FAU, FBL, FBP1, FDFT1, FDPS, FEN1, FGF6, FH, FIG4, FKBP2, FMN1, FPR1, FPR2, FTSJ1, FTSJ3, G6PD, GANAB, GANC, GAPDH, GAR1, GBE1, GBP2, GCDH, GCK, GCLC, GCN1, GDI1, GDI2, GET3, GFM1, GFPT1, GFUS, GIN1, GIT1, GK, GLDC, GLIPR2, GLRX3, GLRX5, GLUL, GMDS, GNA14, GNAT1, GNB1, GNB2, GNB4, GNL2, GNL3, GNPDA1, GNS, GOLT1A, GOT1, GOT2, GPD1, GPN1, GPT, GRWD1, GSPT1, GSR, GSS, GSX1, GTPBP4, GUK1, H3-4, H6PD, HAO1, HARS1, HAS1, HDAC1, HELLS, HFM1, HGD, HHATL, HIPK3, HIRA, HLTF, HMGB1, HMGB2, HMGB3, HPD, HSD17B12, HSD17B4, HSP90AA1, HSP90AB1, HSP90B1, HSPA1A, HSPA1L, HSPA2, HSPA4, HSPA4L, HSPA5, HSPA8, HSPD1, HYDIN, HYOU1, IARS1, IDH1, IDH2, IDH3A, IDI1, IFT122, IFT172, IFT38, IFT52, IFT80, IFT88, IMP4, IMPDH2, INO80, INPP5K, INTS11, IQGAP1, ISM1, ISOC2, ISYNA1, JAG2, JMJD6, KARS1, KCNAB2, KDM4B, KDM5B, KIF13B, KIF17, KIF18A, KIF24, KIF3A, KIF3C, KIF5B, KIF6, KIF9, KIFC1, KMO, KPNA6, KREMEN1, KRR1, LAP3, LARP1B, LARS1, LATS1, LBR, LCP1, LIG1, LONP2, LTA4H, MAP2, MAP3K2, MAPK11, MAPK13, MAPK14, MAPK15, MAPK3, MARS2, MAS1, MASTL, MAT1A, MAT2A, MAT2B, MCCC1, MCM2, MCM3, MCM4, MCM5, MCM6, MCM7, MCM8, MDH1, MDH2, MDN1, MEMO1, METAP2, MIOS, MLH1, MMAB, MMUT, MOGAT1, MPC1, MPEG1, MRI1, MRPL11, MRPL12, MRPL19, MRPL47, MSH2, MSH6, MT-CO1, MT-CYB, MTHFD1, MTHFD1L, MTM1, MTO1, MTR, MTREX, MVD, MYH7, MYO1D, MYO5B, MYO7A, NADSYN1, NAGA, NAGLU, NAP1L1, NAPB, NAPSA, NARS1, NAT10, NAT14, NAXE, NBEAL1, NCS1, NDE1, NDOR1, NDUFA13, NDUFS1, NDUFS6, NEK6, NEMF, NFS1, NFYB, NIF3L1, NIP7, NIT2, NMD3, NME1, NME2, NMT1, NNT, NOP10, NOP2, NOP56, NOP58, NPEPPS, NQO1, NR1I3, NR1I4, NR4A2, NSA2, NSF, NSUN2, NTMT1, NUBP1, NUTF2, OAT, ODAD1, ODC1, OGDH, OGDHL, OGFOD1, OLA1, ORC4, OTUD3, PABPC1, PABPC1L2A, PABPC4, PACRG, PADI1, PAFAH1B1, PAH, PAICS, PAK3, PAK6, PAN3, PAPSS2, PC, PCBD2, PCCB, PCK1, PCM1, PDCD11, PDE1C, PDE4D, PDE6A, PDHA1, PDHB, PDHX, PDIA2, PDIA3, PDPK1, PDSS1, PES1, PEX1, PEX6, PFKFB2, PGAP1, PGD, PGK1, PGM1, PGM2, PGM3, PGP, PHB1, PHB2, PIGC, PIGK, PIGM, PIGO, PIN4, PIR, PISD, PKLR, PKM, PLAA, PLD2, PLK1, PLRG1, PLS3, PM20D2, PMM1, PNMA8B, PNO1, PNPLA6, POC1A, POLD1, POLE, POLR1A, POLR1B, POLR1C, POLR2A, POLR2B, POLR2E, POLR2L, POLR3A, POLR3B, POT1, PPA2, PPID, PPP2CA, PPP2R2C, PPP2R5D, PPP3CA, PPP3R1, PPP4C, PPP5C, PPWD1, PRB1, PREP, PRIM1, PRKAA1, PRKACA, PRKACB, PRKAR1A, PRKAR2B, PRKCSH, PRKDC, PRKX, PRMT3, PRMT8, PRPF19, PRPF31, PRPF8, PRPS2, PRRC2A, PSD2, PSMA1, PSMA3, PSMA5, PSMA6, PSMB11, PSMB2, PSMB4, PSMB6, PSMB7, PSMC1, PSMC2, PSMC3, PSMC4, PSMD1, PSMD11, PSMD12, PSMD14, PSMD2, PSMD3, PSMD6, PTCH2, PTPDC1, PTPRB, PUS3, PWP1, PWP2, PYDC1, QDPR, RAB1A, RAB29, RAB41, RAB7A, RAC2, RACK1, RAD23B, RAD50, RAD51, RAN, RANBP1, RANGAP1, RASA4, RBFOX2, RBM22, RCC1, REXO4, REXO5, RFC2, RFC3, RFC4, RFC5, RHEB, RIOK1, RIOK2, RNASEH1, RNF13, RNF19B, RNPEPL1, RO60, RPF2, RPL10, RPL10A, RPL10L, RPL11, RPL12, RPL13, RPL13A, RPL14, RPL15, RPL18, RPL19, RPL23, RPL23A, RPL24, RPL26, RPL27, RPL27A, RPL28, RPL3, RPL30, RPL31, RPL32, RPL34, RPL35, RPL35A, RPL36A, RPL37, RPL38, RPL39, RPL4, RPL5, RPL6, RPL7, RPL7A, RPL8, RPL9, RPLP0, RPLP1, RPLP2, RPN2, RPS10, RPS11, RPS12, RPS13, RPS14, RPS15, RPS16, RPS17, RPS18, RPS19, RPS2, RPS20, RPS21, RPS23, RPS24, RPS25, RPS27, RPS27A, RPS27L, RPS28, RPS29, RPS3, RPS4X, RPS5, RPS6, RPS6KA1, RPS7, RPS8, RPS9, RPSA, RPTOR, RPUSD2, RRM1, RRM2, RRM2B, RSAD2, RSL24D1, RSPH3, RUVBL1, RUVBL2, SAMHD1, SCARF2, SCO1, SCP2D1, SCYL1, SDHA, SDHB, SEC13, SEC23A, SEC23B, SEC61A1, SEC61A2, SEL1L, SEPTIN9, SETD2, SF3A2, SF3B2, SGK2, SGPL1, SGTB, SHMT2, SI, SKIC2, SLC13A4, SLC17A5, SLC1A2, SLC25A12, SLC25A21, SLC25A28, SLC25A3, SLC25A31, SLC25A48, SLC27A4, SLC35A2, SLC35A3, SLC45A2, SLC4A1AP, SLC8B1, SLU7, SMARCA1, SMARCA4, SMARCA5, SMARCAD1, SMARCC1, SMC1A, SMC1B, SMC2, SMC3, SMC4, SNRNP200, SNRNP27, SNRNP40, SNRPD2, SNRPD3, SNU13, SNW1, SOD1, SOD2, SOS2, SOX9, SPTLC1, SRCAP, SRF, SRP54, SRR, SSRP1, SSU72, STIP1, STK3, STK33, STK38, STT3A, STT3B, SUCLA2, SUGCT, SUMO1, SUOX, SUPT16H, SUPV3L1, SUV39H2, SYTL2, SYVN1, TADA2A, TAL1, TAP2, TARS1, TBCB, TCP1, TDRD9, TEX261, TFIP11, TGDS, TGS1, THRB, TIMM17A, TIMM23, TMEM165, TNNC1, TNNC2, TOM1, TOP1, TOP1MT, TOP2A, TOP2B, TOP3A, TOP3B, TP53RK, TPCN1, TPI1, TPP1, TPP2, TPSAB1, TPT1, TRAF3IP2, TRANK1, TRAP1, TRIM21, TRIM24, TRMT10A, TRNT1, TRPC5, TSR3, TTC1, TTC4, TTF2, TTK, TUBA1C, TUBB, TUBB3, TUBB4A, TUBB4B, TUBB8, TUBG2, TUBGCP3, TUFM, TXNL1, TYR, UAP1, UAP1L1, UBA1, UBA2, UBA3, UBA6, UBA7, UBE2D2, UBE2D3, UBE2I, UBE2K, UBE2M, UBE2N, UBE2V2, UBE3A, UBE4B, UGP2, UPF1, UPRT, UQCRB, URM1, USP13, USP15, USP2, USP34, USP36, USP7, UTP11, VARS1, VCP, VCX, VMP1, VPS11, VPS18, VPS26B, VPS33A, VPS35, VPS45, VPS4A, VPS4B, VWA8, WARS1, WDFY3, WDR1, WDR12, WDR19, WDR3, WDR4, WDR45B, WDR46, WDR82, WIPI1, WIPI2, XAB2, XDH, XPNPEP2, XPO1, XRCC5, XRN1, XRN2, YIF1B, YIPF6, YWHAE, YWHAQ, ZC3H15
Column: 40168_2025_2162_MOESM3_ESM.xlsx-ribo0_fungal_transcripts-eggNOG_Acronym

Paper: PMC12323267
